Source: Rummagene, which extracts columns of genes from supplementary tables. Genes are given as human symbols even where the study used another organism, and not in the table's order.

Genes (10): AFM APOM CAMP CHI3L1 COL6A3 COPS7B GBP2 INHBA NOTUM SLC5A8
Column: 12014_2023_Article_9416.nxml--Unnamed_2; 12014_2023_Article_9416.pdf-5-Unnamed_2; 12014_2023_Article_9416.pdf-6-Unnamed_2; 12014_2023_Article_9416.pdf-8-Unnamed_2
Caption: OmniHeart trial, 12 associations were validated in the ARIC Study at the Bonferroni threshold (0.0**5**)  Validation of 10 diet-related proteins and lipoprotein outcomes in the Atherosclerosis Risk in Communities (ARIC) StudyaEntrezgenesymbolAPOMAFMCOL6A3CHI3L1INHBANOTUMCAMPGBP2COPS7BSLC5A8

Genes (482): ACAT2 ADAM17 ADAM9 ADSL ADSS2 AFM AGR3 AIF1 AKT2 ALOX15B ALPG ALPI ALPP ANG ANGPTL1 ANGPTL3 ANGPTL4 ANXA10 ANXA11 AP1S2 APAF1 APBB1 APBB2 APBB3 APCS APLP1 APOM ARF1 ARHGAP1 ARHGAP25 ARID1A ARL11 ARPC1B ARPC3 ARSA ASAH1 ASCC1 ATG7 ATP5F1B B4GALT5 BCAR3 BCL6 BIRC7 BLOC1S5 BNIP3 C1QBP C5orf46 C6 C6orf58 CA5A CA7 CADM3 CAMP CANT1 CARD9 CCL22 CCL25 CCL3 CCN4 CCT7 CCT8 CD58 CD7 CD79A CD79B CD93 CD96 CDC42 CDC42BPA CDH12 CDH15 CDK16 CDKN2D CDKN3 CEBPG CETN2 CFHR2 CFL2 CHI3L1 CHIA CHST2 CISD2 CKAP2 CKMT1A CKS1B CLEC12A CLEC4A CLEC4G CMPK1 CNDP2 CNN2 COL15A1 COL6A3 COLEC10 COPS7B COX7A1 COXFA4L3 CRADD CREB3L4 CRNN CRYGD CRYGS CSF3 CSMD1 CSMD2 CSNK2A1 CSRP2 CSRP3 CST3 CTF1 CTRC CTSC CTSZ CUL1 CUL4B CUTC CXADR DCK DCP1B DCTN6 DCUN1D1 DDX19A DDX19B DEAF1 DEFB108B DENR DHX8 DIDO1 DIRAS1 DIRAS3 DLL1 DNAJB12 DNAJC19 DPYSL2 DSC2 DSG2 DSG3 DUSP23 DUSP28 DUSP3 EDC4 EDN3 EEF2K EFNB1 EFNB2 EGFR EGLN1 EIF1AD EIF4A1 EIF4A2 EIF4EBP1 EIF4EBP2 EIF4EBP3 EIF4H EIF5 EIF5A2 ENPEP ENSA ENTPD1 ENTPD6 EPHB6 EPOR ERVV-1 ETS2 EVL EVPL EWSR1 EXOSC8 F2 F3 FAM163B FBXL4 FCER2 FCGR2A FCN1 FDCSP FERMT3 FIBP FKBP1B FLT1 FTCD FTMT FZD10 GABBR2 GAS6 GBP2 GDA GFUS GGH GLIPR2 GLP1R GLRX GMEB2 GMFB GMFG GMPS GNPDA1 GNPTG GNS GOT1 GP6 GPCPD1 GPD1 GPR142 GPT GREM1 GRIA4 GRK2 GSTO1 HBZ HDHD3 HEMK2 HGFAC HHIP HMGB3 HMOX1 HNRNPDL HPCAL1 HRAS HRG HSD17B14 HSPG2 HTR6 ICOSLG IDUA IFNA21 IFNB1 IFNGR2 IFNW1 IGFBP2 IHH IL15 IL17RC IL38 IL5 ILF2 INHBA INHBB INHBC INSRR IRAG2 ITGB6 JAG1 JAK2 JAM2 KIF3A KIR2DL2 KISS1 KLHL13 KLKB1 KNG1 KPNA1 KRT1 KRT19 KRT5 KRT72 LACRT LAIR2 LCAT LEAP2 LGR4 LIMA1 LOXL2 LRCH4 LRIG1 LRP2 LTAP1 LY86 MARK3 MAX MBTPS1 MDM4 MEMO1 METAP2 MFAP2 MFAP4 MGAT2 MID2 MIF MILR1 MMP14 MMP19 MMP8 MTFR1 MTHFD2 MYB MYL5 NAPB NAT14 NBL1 NCK1 NDC80 NELL2 NEO1 NGFR NLGN2 NLRP10 NMNAT1 NOTUM NPLOC4 NPPB NPW NR4A1 NRP1 NT5C2 NTN1 NUDT12 OCIAD1 OLFM2 OLFML1 OSMR PAFAH2 PAICS PAIP1 PC PCDHGA2 PCYOX1L PDGFD PDK1 PELO PF4 PFDN5 PGAM1 PGAM2 PGLYRP2 PGM2 PHGDH PIK3CG PILRA PIM1 PIP PKD2 PLAT PLAU PLD3 PLTP PLVAP PLXND1 POLD4 PPIC PPP1R8 PPP2R5A PQBP1 PRIM1 PRKG1 PRPSAP2 PRSS22 PRXL2A PSG5 PSG6 PSMA4 PSMB4 PSMD4 PSPN PTEN PTGDS PTGR1 PTH1R PTHLH PTK2B PTK7 PTN PTPN11 PTPN6 PTPN7 PXDN PXYLP1 QKI RAB22A RAB35 RAB5C RAC2 RAET1L RALB RAP1GAP RAP2A RBBP6 RBM22 RCN3 RDH16 RFFL RGMA RGS7 RNASE13 RND1 RNF148 RNF150 RPSA RSPO2 RUVBL1 RYK S100A11 S100P SBSN SCAMP5 SCARF2 SCMH1 SDSL SEMA3C SEPSECS SERPINA1 SERPINA12 SERPIND1 SERPINH1 SFXN5 SHANK1 SHISAL2A SIGLEC1 SIGLEC6 SIGLEC7 SIRT5 SLAMF1 SLC5A8 SLIT1 SMAP1 SMIM24 SMOC1 SMS SMURF1 SNX1 SORBS3 SOST SPATA31D4 SPATA9 SPG21 SPOCK3 SPRN SRL SRSF6 SRXN1 ST3GAL6 ST8SIA2 STC1 STC2 STMN1 STXBP6 SULT1E1 SULT2B1 SUMF1 SUN5 SYK SYNE2 SYT9 TAGLN2 TARDBP TCN1 TCP1 TERF1 TEX29 TGFBI THSD1 TIMD4 TLN2 TMEM119 TMEM230 TMEM234 TMEM59L TMPRSS11B TNF TNFRSF18 TOM1L1 TRABD2A TRDMT1 TREML1 TREX2 TRIAP1 U2AF2 UBE2D3 UBE2J1 UGP2 UNC93B1 UXS1 VAT1 VAV3 VPS25 VPS4B WDR5 YY1 ZNF10 ZNRF3 ZP4 ZYX
Column: 12014_2023_9416_MOESM2_ESM.xls-Supp_Table_1-Unnamed_2
Caption: (8.0%) at the Bonferroni threshold of 3.36 × 10− 6 (Additional file 2: Table **S3**)  Additional file 2 (xls format): Table S3. proteins significantly different for 3 diet comparisons in the OmniHeart Trial

Paper: PMC10316599
